Paper: PMC5630089
Source: Rummagene, which extracts columns of genes from supplementary tables. Genes are given as human symbols even where the study used another organism, and not in the table's order.

Column: v1.xml-Table_1-Unnamed_1
Genes (22): RPL10, RPL11, RPL15, RPL22, RPL23A, RPL26, RPL31, RPL35A, RPL5, RPS10, RPS14, RPS15, RPS17, RPS19, RPS20, RPS24, RPS26, RPS27, RPS28, RPS29, RPS7, RPSA
